Paper: PMC11009983
Source: Rummagene, which extracts columns of genes from supplementary tables. Genes are given as human symbols even where the study used another organism, and not in the table's order.

Column: JEM_20232192_TableS3.xlsx-a-IM_VPT_GSEA-gene
Genes (242): JDP2, MT-CO3, CLEC10A, IFIT3, NT5C3A, ARRDC3, ALCAM, IL2RA, RGS1, CAVIN1, MAF, CXCL10, OAS3, MT-ATP6, DDX60L, IFIH1, CTSB, PLTP, CCL2, IL4I1, SEMA6B, CD209, MNDA, IL6, SPHK1, HERC5, KITLG, RCAN1, MS4A6E, GPR183, PARP14, MT2A, NAV1, MS4A6A, CD48, GOLGA4, PLPP3, ABCA1, LILRA5, MX2, RNASE1, SCN1B, PLEK, MYLIP, TNFSF13B, RGS18, ISG20, FTL, IL1RN, MMP19, PDPN, CD163, OLFML2B, NIPAL4, IFITM1, APOBEC3A, PMP22, FGL2, TBC1D16, HSPB1, IFIT1, SLC40A1, VAV3, CTSL, RCBTB2, S100A8, DYSF, ETV7, EGR2, CCL7, MRC1, PRKCB, CD163L1, LYVE1, MT1X, S100A9, IRF1, IFITM3, NCKAP5, HSPH1, LILRB5, RIN2, ZFAND5, HELZ2, TMEM176A, USP18, TENT5A, ATF5, ANKH, C1QC, NR4A2, LY6E, TCEAL9, ISG15, FNIP2, FRMD4B, DNAJB4, SLC35B4, EIF4A3, GCLM, MARCKS, IL1R2, EPHB2, FGD6, F13A1, IER2, PLEKHO1, MAP2K6, HSPA1A, MAOA, CTSC, PDK4, ADAMDEC1, ATF3, GNA13, ADM, MERTK, MEF2C, ANTXR2, EMP1, MTSS1, GAS7, BEX3, NEXN, LPAR6, HSP90AA1, EPSTI1, CFH, FJX1, RSAD2, SRGN, IFITM2, HMOX1, OAS2, ZNF331, CCND1, TMEM176B, ARL4C, DGKD, IFI44L, SELENOP, TGFB1, ADIRF, HRH2, SDS, TMEM123, RAPH1, FUCA1, BST2, ID3, CH25H, MT-CO1, GLUL, STAT1, PLOD2, LGMN, IGFBP4, FMN1, CCL8, SGK1, SPP1, CALR, CCL13, SAMD9, CYBB, FCGR2A, RNASE6, STAB1, STAT2, IDH1, HSP90B1, CYP1B1, GBP1, IFI6, IL10, GSDME, CHMP1B, RALA, LMNA, FOLR2, SIGLEC10, XAF1, IFI44, MMP8, TNFRSF14, HSH2D, DHX58, TMIGD3, MAFB, PLXNC1, IL6R, ADAM8, TNFSF10, SLC12A5, SAMD9L, MACF1, IFIT2, RGS2, MAP3K8, JUP, HTRA1, TCF4, MX1, NRP1, ITGB3, TMSB10, ELL2, NIBAN2, IL7R, CTSZ, YEATS2, C1QA, RGL1, MSANTD3, ZFP36, SLCO2B1, NCOA7, DPP4, LACC1, PLAU, MPEG1, HIF1A, NPC1, HSPA5, GAS6, ETV5, PNPT1, BHLHE40, DOCK4, OAS1, RIGI, PLEKHG2, CSF1R, CPEB2, VSIG4, IL1R1, HSP90AB1, GADD45B, IER3, RBP1, GASK1B, NEU1

Column: JEM_20232192_TableS3.xlsx-AM_VPT_GSEA-gene
Genes (184): FABP5, H1-0, NLRP3, CES1, DUSP4, IL1R2, DPP4, RGS1, LYVE1, MMP8, TNFSF10, IFITM1, C5AR2, GCHFR, HSPA1B, OSM, CCL8, HILPDA, PLIN2, PLAC8, HSPA1A, CCL3L1, MRPS6, FTL, SLC5A3, MT-CO1, RBP4, VMO1, ISG15, MET, HES1, FAM13A, HSP90AA1, SERPINB2, CA2, IL1B, AREG, CXCL8, GPR183, TKTL1, TNFAIP6, IFI6, CCL3, SOX4, RGS2, APOE, NT5E, ADM, TM4SF1, SLC6A8, ANXA1, TMEM158, FCGR2B, AGRP, CCL20, MT1X, FABP3, BTG1, F13A1, EIF4E, MT1E, MT-CO2, FUCA1, LYZ, NKG7, IFITM2, LRG1, C1QA, HAMP, DUSP6, ARL4C, CD14, CLEC2B, TGM2, F3, FABP4, MT1H, G0S2, RFLNB, CXCL3, SOD2, FCN1, TNF, TNIP3, NMB, CCL7, LGALS3, VCAN, SLC2A3, CD74, MX2, SLPI, HYDIN, HLA-DRB1, DNAH11, ADH1B, PTGS2, CAV1, EGR3, SLC45A4, EREG, CXCL1, CXCL16, CXCL5, NUPR1, C11orf96, C1QB, PPBP, SERPING1, CYP1B1, LEP, CXCR4, SLC2A1, MT1G, NDRG1, RSAD2, IL1A, THBS1, FGL2, PHLDA1, APOC1, CCL5, ANGPTL4, CHIT1, CCL4, S100A9, FLT1, LGMN, INHBA, SERPINA1, LOX, FN1, FDX1, HLA-DPA1, HLA-DPB1, DNAJB1, NEXN, CAMP, HPGD, CCL4L2, PHLDA2, RND3, TMIGD3, MMP1, DUSP2, GNG11, SLAMF7, IFIT2, CSTB, TNFAIP3, MGP, CD300LB, IFIT1, TIMP1, POU2F2, CXCL2, IFITM3, IFIT3, CD52, SPINK1, RGCC, CCL2, JUN, IGFBP3, BTG2, COXFA4L3, PVALB, SELENOP, C1QC, MT2A, HSPH1, SPP1, HMOX1, SCD, RCAN1, IL1RN, NFKBIA, IFI27, HK2, TFRC, EGR1, S100A8, RNASE1, MX1
